Paper: PMC8908386
Source: Rummagene, which extracts columns of genes from supplementary tables. Genes are given as human symbols even where the study used another organism, and not in the table's order.

Column: NIHMS1785031-supplement-2.xlsx-Final_annotated_list_NuRD-alpha_protein
Caption: that were highly conserved across MTAN-HDAC-MBDGATAD2CC, MTA-HDAC-MBD-GATAD2, MTA-HDAC-RBBP, NuDe, and NuRD complexes (Figure S4A; **Data S1**)
Genes (6): CHD4 HDAC1 MBD3 MTA1 RBBP4 ZFPM1

Column: NIHMS1785031-supplement-2.xlsx-Final_annotated_list_NuRD-beta_protein
Caption: that were highly conserved across MTAN-HDAC-MBDGATAD2CC, MTA-HDAC-MBD-GATAD2, MTA-HDAC-RBBP, NuDe, and NuRD complexes (Figure S4A; **Data S1**)
Genes (5): CHD4 HDAC1 MBD3 MTA1 RBBP4

Column: NIHMS1785031-supplement-3.xlsx-Peptide_details-This_table_details_the_peptide_sequences_used_It_also_provides_details_on_the_precursor_m_z_charge_and_isotope_label_type; NIHMS1785031-supplement-3.xlsx-NuRD_stoichiometry_expanded-Unnamed_1; NIHMS1785031-supplement-3.xlsx-subcomplexes_stoi_expanded-Unnamed_1
Caption: For both NuDe and NuRD, we derived ratios of ~2:2:7:1:1 for MTA:HDAC:RBBP:MBD:GATAD2 (Figure 1B; **Data S2**)
Genes (10): CHD4 GATAD2A GATAD2B HDAC1 HDAC2 MBD2 MBD3 MTA1 MTA2 MTA3
